Paper: PMC7902938
Gene lists read by software from the paper's tables and supplementary files (Rummagene). Names were converted to human gene symbols, whatever the organism studied; row order is not kept.

Column: fgene-12-625414.nxml--ID
Caption: information of the role of 13 IRGs play in different disease was shown in **Table 3**  The information of 13 IRGs related diseases and functionsAQP9LMBR1LFGF20TANKCRPORM1JAK1BACH1IFITM1TNFSF10FGF12RFX5LAP3
Genes (14): AQP9, BACH2, CRP, FGF12, FGF20, IFITM1, JAK1, LAP3, LMBR1L, MTCP1, ORM1, RFX5, TANK, TNFSF10

Column: fgene-12-625414.nxml--IRGs
Genes (13): AQP9, BACH1, CRP, FGF12, FGF20, IFITM1, JAK1, LAP3, LMBR1L, ORM1, RFX5, TANK, TNFSF10

Column: Table_1.XLSX-A1-IRGs_from_GSE136971
Caption: from ImmPort were downloaded, to avoid omissions. 7887 IRGs were obtained and summarized in **Supplementary Table 1**  Click here for additional data file
Genes (1306): A2M, ABCC4, ACKR1, ACKR2, ACKR3, ACKR4, ACO1, ACTA1, ACVR1B, ACVR1C, ACVR2A, ACVR2B, ACVRL1, ADA2, ADAR, ADCYAP1R1, ADIPOQ, ADIPOR1, ADIPOR2, ADM, ADM2, ADRB1, ADRB2, ADRM1, AEN, AGER, AGRP, AGT, AGTR1, AGTR2, AHNAK, AIMP1, AKT1, AKT2, AKT3, ALB, AMBN, AMELX, AMHR2, ANGPT1, ANGPT4, ANGPTL1, ANGPTL2, ANGPTL3, ANGPTL4, ANGPTL6, ANGPTL7, ANOS1, ANXA6, AP3B1, APC, APLN, APLNR, APOBEC3C, APOBEC3F, APOBEC3G, APOD, APOH, APOM, AQP9, AR, ARAF, AREG, ARG1, ARG2, ARRB1, ARTN, ATF1, ATF2, AVP, AVPR1A, AVPR1B, AVPR2, AZGP1, AZU1, B2M, BACH2, BCL10, BDNF, BECN1, BID, BIRC5, BLNK, BMP1, BMP10, BMP15, BMP2, BMP3, BMP4, BMP5, BMP6, BMP7, BMP8A, BMP8B, BMPR1A, BMPR1B, BMPR2, BPHL, BPIFA1, BPIFA2, BPIFA3, BPIFB1, BPIFB2, BPIFB4, BPIFB6, BPIFC, BRAF, BRD8, BST2, BTC, BTK, C3, C3AR1, C5, C5AR1, C5AR2, C7, C8G, CA11, CABP1, CACYBP, CALCA, CALCB, CALCR, CALCRL, CALR, CAMP, CANX, CAP1, CARD11, CASP3, CAT, CBL, CBLB, CBLC, CCK, CCL1, CCL11, CCL13, CCL16, CCL17, CCL18, CCL19, CCL2, CCL20, CCL21, CCL22, CCL23, CCL24, CCL25, CCL26, CCL27, CCL28, CCL4, CCL5, CCL7, CCL8, CCN1, CCN2, CCR1, CCR10, CCR3, CCR4, CCR5, CCR6, CCR7, CCR8, CCR9, CCRL2, CD14, CD19, CD1A, CD1B, CD1C, CD1D, CD1E, CD209, CD22, CD244, CD247, CD28, CD320, CD3D, CD3E, CD3G, CD4, CD40, CD40LG, CD48, CD70, CD72, CD74, CD79A, CD79B, CD81, CD86, CD8A, CD8B, CDC42, CDH1, CDK4, CDNF, CELA1, CER1, CETP, CGA, CHGA, CHGB, CHIT1, CHP1, CHP2, CHUK, CIITA, CKLF, CLC, CLCF1, CLDN4, CLEC11A, CLEC4M, CLP1, CMA1, CMKLR1, CMTM1, CMTM2, CMTM3, CMTM4, CMTM5, CMTM6, CMTM7, CMTM8, CNP, CNTF, CNTFR, COLEC10, COLEC12, CORT, CR2, CRABP1, CRABP2, CREB1, CRH, CRHR1, CRHR2, CRIM1, CRLF1, CRLF2, CRLF3, CRP, CSF1, CSF1R, CSF2, CSF2RA, CSF2RB, CSF3, CSF3R, CSH1, CSHL1, CSK, CSPG5, CSRP1, CST4, CTF1, CTSB, CTSE, CTSG, CTSL, CTSS, CX3CL1, CX3CR1, CXCL1, CXCL10, CXCL11, CXCL12, CXCL13, CXCL14, CXCL16, CXCL17, CXCL2, CXCL3, CXCL5, CXCL6, CXCL8, CXCL9, CXCR1, CXCR2, CXCR3, CXCR4, CXCR5, CXCR6, CYBB, CYLD, CYSLTR1, CYSLTR2, DAP, DAXX, DCD, DCK, DDX17, DEF6, DEFA4, DEFA5, DEFA6, DEFB1, DEFB108B, DEFB114, DEFB118, DEFB119, DEFB121, DEFB123, DEFB124, DEFB125, DEFB126, DEFB127, DEFB129, DEFB132, DES, DHX58, DKK1, DLL4, DMBT1, DRG1, DTL, DUOX1, DUOX2, EBI3, ECD, ECPAS, EDN1, EDN2, EDN3, EDNRA, EDNRB, EED, EGF, EGFR, EIF2AK1, EIF2AK2, ELANE, ELAVL1, ELN, ENDOU, ENG, EPO, EPOR, ERAP1, ERAP2, EREG, ESM1, ESR1, ESR2, ESRRA, ESRRB, ESRRG, F2R, F2RL1, FABP2, FABP3, FABP4, FABP5, FABP6, FABP7, FAM3B, FAM3C, FAM3D, FAS, FASLG, FCER1G, FCGR2B, FCGR2C, FCGR3B, FCGRT, FCN2, FGA, FGF1, FGF10, FGF11, FGF12, FGF13, FGF14, FGF16, FGF17, FGF18, FGF19, FGF2, FGF20, FGF21, FGF22, FGF23, FGF3, FGF4, FGF5, FGF6, FGF7, FGF8, FGF9, FGFR1, FGFR2, FGFR3, FGFR4, FGFRL1, FGR, FLG, FLT1, FLT3, FLT3LG, FLT4, FOS, FPR1, FPR2, FSHB, FSHR, FURIN, FYN, GAL, GALP, GALR2, GALR3, GAST, GBP2, GCG, GCGR, GDF10, GDF11, GDF15, GDF2, GDF3, GDF5, GDF9, GDNF, GFAP, GH1, GH2, GHR, GHRH, GHRHR, GHRL, GHSR, GIP, GIPR, GKN1, GLP1R, GLP2R, GMFB, GMFG, GNAI1, GNLY, GNRH1, GNRH2, GNRHR, GPER1, GPHA2, GPHB5, GPI, GPR17, GPR32, GRB2, GREM1, GREM2, GRK2, GRN, GRP, GSK3B, GUCA2A, GZMB, HAMP, HBEGF, HCK, HCST, HDAC1, HDGF, HDGFL3, HFE, HGF, HJV, HLA-A, HLA-B, HLA-C, HLA-DMA, HLA-DMB, HLA-DOA, HLA-DOB, HLA-DPA1, HLA-DPB1, HLA-DQA1, HLA-DQB1, HLA-DRA, HLA-DRB4, HLA-E, HLA-F, HLA-G, HMGB1, HMOX1, HNF4A, HNF4G, HRAS, HRG, HSP90AA1, HSP90AB1, HSPA1L, HSPA2, HSPA4, HSPA5, HSPA6, HTN1, HTN3, HTR1A, HTR3A, HTR3B, HTR3C, IAPP, ICAM1, ICAM2, ICOS, IDO1, IFIH1, IFITM1, IFNA1, IFNA10, IFNA14, IFNA16, IFNA17, IFNA2, IFNA21, IFNA4, IFNA5, IFNA7, IFNA8, IFNAR1, IFNAR2, IFNB1, IFNE, IFNG, IFNGR1, IFNGR2, IFNK, IFNL1, IFNL2, IFNLR1, IFNW1, IGF1, IGF1R, IGF2R, IGH, IGK, IKBKB, IKBKE, IKBKG, IL10, IL10RA, IL10RB, IL11, IL11RA, IL12A, IL12B, IL12RB1, IL12RB2, IL13, IL13RA1, IL13RA2, IL15, IL15RA, IL16, IL17A, IL17B, IL17C, IL17D, IL17F, IL17RA, IL17RB, IL17RC, IL17RD, IL17RE, IL18, IL18R1, IL18RAP, IL19, IL1A, IL1B, IL1R1, IL1R2, IL1RAP, IL1RN, IL2, IL20, IL20RA, IL20RB, IL21, IL21R, IL22, IL22RA1, IL22RA2, IL23A, IL23R, IL24, IL25, IL26, IL27, IL27RA, IL2RA, IL2RB, IL2RG, IL3, IL31RA, IL32, IL33, IL33R, IL34, IL36A, IL36B, IL36G, IL36R, IL36RN, IL37, IL38, IL3RA, IL4, IL4R, IL5, IL5RA, IL6, IL6R, IL6ST, IL7, IL7R, IL9, IL9R, ILK, INHA, INHBA, INHBB, INHBC, INHBE, INPP5D, INS, INSL3, INSL4, INSL5, INSL6, INSR, IREB2, IRF1, IRF3, IRF5, IRF7, IRF9, ISG15, ISG20, ISG20L2, ITGAL, ITGAV, ITGB2, JAG1, JAG2, JAK1, JAK2, JUN, JUND, KCNH2, KDR, KIR2DL1, KIR2DL2, KIR2DL3, KIR2DL4, KIR2DL5A, KIR2DS1, KIR2DS3, KIR2DS4, KIR2DS5, KIR3DL1, KIR3DL3, KITLG, KL, KLK3, KLKB1, KLRC3, KLRC4, KLRD1, KNG1, KRAS, LACRT, LALBA, LANCL1, LAP3, LAT, LBP, LCK, LCN1, LCN10, LCN12, LCN15, LCN2, LCN6, LCN8, LCNL1, LCP2, LEAP2, LECT2, LEFTY1, LEP, LEPR, LGMN, LGR4, LGR5, LGR6, LHCGR, LIF, LIFR, LILRA6, LILRB3, LIMS1, LMBR1, LMBR1L, LPA, LRP1, LRSAM1, LSS, LTA, LTB, LTB4R, LTB4R2, LTBP1, LTBP2, LTBP3, LTBP4, LTBR, LTF, LYN, LYZ, MALT1, MANF, MAP2K1, MAP2K2, MAPK1, MAPK14, MAPK3, MAPK8, MAPT, MARCO, MASP1, MASP2, MAVS, MBL2, MBP, MC1R, MC2R, MC3R, MC4R, MCHR1, MCHR2, MDK, MET, MIA, MICA, MICB, MIF, MLN, MLNR, MME, MMP12, MMP9, MPI, MPL, MPO, MR1, MSR1, MSTN, MT-CO2, MTCP1, MTNR1A, MTNR1B, MUC4, MUC5AC, MX1, MX2, MYDGF, NAMPT, NBN, NCK1, NCK2, NCR1, NCR2, NCR3, NDP, NDRG1, NEDD4, NENF, NEO1, NFAT5, NFATC1, NFATC2, NFATC3, NFATC4, NFKB1, NFKBIA, NFKBIB, NFKBIE, NFKBIZ, NFYA, NFYB, NFYC, NGF, NGFR, NLK, NLRX1, NMB, NMBR, NOD1, NOD2, NODAL, NOP9, NOS1, NOS2, NOX1, NOX3, NOX4, NOX5, NPFF, NPPA, NPPB, NPPC, NPR1, NPR3, NPY, NR0B1, NR0B2, NR1D2, NR1H2, NR1H3, NR1H4, NR1I2, NR1I3, NR2C1, NR2C2, NR2E1, NR2E3, NR2F1, NR2F2, NR2F6, NR3C1, NR3C2, NR4A1, NR4A2, NR4A3, NR5A1, NR5A2, NR6A1, NRAS, NRG1, NRG2, NRG3, NRG4, NRP1, NRP2, NRTN, NTF3, NTS, NUDT6, OAS1, OASL, OBP2A, OBP2B, OGFR, OGN, OLR1, OPRD1, OPRK1, OPRL1, OPRM1, ORM1, OSGIN1, OSM, OSMR, OXT, OXTR, PAEP, PAK1, PAK2, PAK4, PAK5, PAK6, PC, PCP2, PCSK1, PCSK2, PDCD1, PDGFA, PDGFB, PDGFC, PDGFD, PDGFRA, PDGFRB, PDGFRL, PDIA2, PDIA3, PDK1, PDYN, PENK, PF4, PF4V1, PGC, PGF, PGLYRP1, PGLYRP2, PGLYRP3, PGLYRP4, PGR, PGRMC2, PI15, PI3, PIGF, PIK3CA, PIK3CB, PIK3CD, PIK3CG, PIK3R1, PIK3R2, PIK3R3, PIK3R5, PLA2G2A, PLAAT4, PLAU, PLAUR, PLCG1, PLCG2, PLEKHG5, PLSCR1, PLTP, PLXNA1, PLXNA2, PLXNA3, PLXNA4, PLXNB1, PLXNB2, PLXNB3, PLXNC1, PLXND1, PMCH, PML, PMP2, PNOC, PNP, POMC, PPARA, PPARD, PPARG, PPBP, PPIA, PPP3CA, PPP3CB, PPP3CC, PPP3R1, PPP3R2, PPP4C, PPY, PRDX1, PRDX2, PRF1, PRKACA, PRKCA, PRKCB, PRKCG, PRKCQ, PRL, PRLH, PRLHR, PRLR, PROC, PROCR, PROK1, PROK2, PRTN3, PSAP, PSMB8, PSMC1, PSMC2, PSMC3, PSMC4, PSMC5, PSMC6, PSMD1, PSMD10, PSMD11, PSMD13, PSMD14, PSMD2, PSMD3, PSMD4, PSMD5, PSMD6, PSMD7, PSMD8, PSME1, PSME3, PSPN, PTAFR, PTGDR, PTGDR2, PTGDS, PTGER1, PTGER2, PTGER3, PTGER4, PTGFR, PTGS2, PTH, PTH1R, PTH2, PTH2R, PTHLH, PTK2, PTK2B, PTN, PTPN11, PTPN6, PTX3, PYY, R3HDML, RABEP1, RABEP2, RAC1, RAC2, RAC3, RAE1, RAET1E, RAF1, RARA, RARB, RARG, RASGRP3, RBP1, RBP2, RBP4, RBP5, RBP7, REG1A, REG3G, RELA, RELB, RETN, RETNLB, RFX5, RFXANK, RFXAP, RHOA, RIGI, RLF, RLN1, RLN2, RLN3, RNASE2, RNASE3, RNASE7, RNASEL, ROBO1, ROBO2, ROBO3, ROR1, RORA, RORB, RORC, RPF1, RPN1, RSAD2, RXFP1, RXFP2, RXFP3, RXRA, RXRB, RXRG, S100A1, S100A10, S100A11, S100A12, S100A13, S100A14, S100A16, S100A2, S100A3, S100A5, S100A6, S100A7, S100A7A, S100A8, S100A9, S100B, S100G, S100P, S100Z, S1PR1, S1PR2, SAG, SCG2, SCGB3A1, SCT, SCTR, SCYL1, SCYL2, SCYL3, SDC1, SDC2, SDC3, SDC4, SDS, SECTM1, SEMA3A, SEMA3B, SEMA3C, SEMA3D, SEMA3E, SEMA3F, SEMA3G, SEMA4A, SEMA4B, SEMA4C, SEMA4D, SEMA4F, SEMA4G, SEMA5A, SEMA5B, SEMA6A, SEMA6B, SEMA6C, SEMA6D, SEMA7A, SEMG1, SEMG2, SERPINA3, SERPIND1, SF1, SFTPD, SH2D1A, SH2D1B, SH3BP2, SHC1, SHC2, SHC3, SHC4, SKIC2, SLC10A2, SLC11A1, SLC22A17, SLC29A3, SLC40A1, SLIT1, SLIT2, SLIT3, SLK, SLPI, SLURP1, SMAP2, SOCS1, SOCS3, SOD1, SORT1, SOS1, SOS2, SP1, SPAG11A, SPINK5, SPP1, SPR, SRC, SST, SSTR1, SSTR2, SSTR5, STAB2, STAT1, STAT3, STC1, STC2, STING1, SYK, SYTL1, TAC1, TACR1, TAFA1, TAFA2, TAFA4, TAFA5, TANK, TAP1, TAP2, TAPBP, TAPBPL, TBK1, TCF4, TCF7L2, TEC, TEK, TFR2, TFRC, TG, TGFA, TGFB1, TGFB2, TGFB3, TGFBR1, TGFBR2, TGFBR3, THBS1, THPO, THRA, THRB, TIE1, TINAGL1, TK2, TKFC, TLR1, TLR2, TLR3, TLR4, TLR7, TLR8, TMPRSS6, TMSB10, TMSB15B, TMSB4X, TMSB4Y, TNC, TNF, TNFAIP3, TNFRSF10A, TNFRSF10B, TNFRSF10C, TNFRSF10D, TNFRSF11A, TNFRSF11B, TNFRSF12A, TNFRSF13B, TNFRSF13C, TNFRSF14, TNFRSF17, TNFRSF18, TNFRSF19, TNFRSF1A, TNFRSF1B, TNFRSF21, TNFRSF25, TNFRSF4, TNFRSF8, TNFRSF9, TNFSF10, TNFSF11, TNFSF13, TNFSF13B, TNFSF14, TNFSF15, TNFSF18, TNFSF4, TNFSF8, TNFSF9, TOR2A, TPM2, TPO, TRAF2, TRAF3, TRH, TRHR, TRIM22, TRIM27, TRIM5, TRPC4AP, TSHB, TSHR, TSLP, TUBB3, TXK, TXLNA, TYK2, TYMP, TYROBP, UBR1, UBXN1, UCN, UCN2, UCN3, ULBP1, ULBP2, ULBP3, UMODL1, UNC93B1, UTS2, UTS2B, VAV1, VAV2, VAV3, VCAM1, VDR, VEGFA, VEGFB, VEGFC, VGF, VIM, VIP, VIPR1, VIPR2, WFDC2, WFIKKN1, WNT5A, XCL1, XCR1, ZAP70, ZC3HAV1, ZC3HAV1L, ZYX

Column: Table_1.XLSX-A1-IRGs_from_univariate_Cox
Caption: from ImmPort were downloaded, to avoid omissions. 7887 IRGs were obtained and summarized in **Supplementary Table 1**  Click here for additional data file
Genes (98): AKT2, ANGPT1, ANGPTL1, ANGPTL7, APOBEC3C, AQP9, ARRB1, ATF2, BACH2, BLNK, C3AR1, C8G, CBL, CCL1, CCL18, CCL23, CCL5, CCR5, CD14, CD3D, CD74, CD79B, CD86, CR2, CRLF2, CRP, CSF2, CSF3R, CTSB, CXCR5, FAM3D, FAS, FCGRT, FGF12, FGF20, GBP2, GNLY, GRB2, HGF, HLA-E, IFIH1, IFITM1, IFNG, IL10RA, IL1R2, IL1RN, IL22RA1, IL31RA, IL5RA, IREB2, ISG15, JAK1, JAK2, KL, KLRD1, LAP3, LCK, LCP2, LILRB3, LMBR1L, LYZ, MASP1, MTCP1, NBN, NLRX1, NMBR, NR2C1, NR2E1, NRAS, OASL, ORM1, PDYN, PIK3CG, PLAAT4, PLCG2, PPP3CA, PROCR, PSMD10, PSMD14, PTN, RAC1, RAC3, RARB, RELB, RFX5, RFXAP, RSAD2, S100A2, S100A3, S100A6, TAC1, TANK, TLR8, TNFRSF17, TNFRSF1A, TNFRSF8, TNFSF10, TNFSF13
